Paper: PMC11502859
Gene lists read by software from the paper's tables and supplementary files (Rummagene). Names were converted to human gene symbols, whatever the organism studied; row order is not kept.

Column: 41467_2024_52779_MOESM4_ESM.xlsx-Suppl_Data_1-Gene
Genes (2005): A1CF AANAT ABCB1 ABCB4 ABCB5 ABCC4 ABCC5 ABCC6 ABCD3 ABCF2 ABCG4 ABHD10 ABHD15 ABHD3 ABHD6 ABI3 ACADL ACADSB ACAN ACAT2 ACBD5 ACO2 ACOX2 ACP7 ACSBG2 ACSM2A ACSM4 ACSM5 ACTA1 ACTL10 ACTL6A ACTL6B ACTL7A ACTL8 ACTL9 ACTR3B ACTR3C ACVR1B ACY1 ADAM12 ADAM17 ADAM18 ADAM29 ADAM30 ADAMTS12 ADAMTSL1 ADCYAP1R1 ADD2 ADGRB3 ADGRG1 ADGRG4 ADGRG6 ADGRL3 ADGRV1 ADH1B ADHFE1 ADNP2 ADORA1 ADPRM AFG2B AGAP1 AGBL4 AGT AGTR1 AHNAK AHSP AIRE AK3 AK6 AK9 AKAIN1 AKAP4 ALAS2 ALDH5A1 ALG1 ALLC ALPG AMBN AMDHD2 AMIGO3 AMOTL2 ANGPT2 ANKRD13B ANKRD30BL ANKRD55 ANKRD6 ANKZF1 ANXA2 AP1M1 AP2S1 APBA1 APBA2 APBB2 APBB3 APC APCS APOBEC2 APOBEC3F APOBEC3G APOBR APOC1 APOL1 APOO AQP1 AQP6 ARF4 ARHGAP39 ARHGAP44 ARHGEF1 ARHGEF25 ARHGEF26 ARHGEF3 ARHGEF35 ARHGEF6 ARID3C ARL1 ARL6 ARL6IP4 ARL8A ARMC10 ARPC5 ARPP19 ASCL1 ASIC4 ASNSD1 ASXL3 ATAD2B ATAD5 ATF2 ATF5 ATF6B ATM ATP11C ATP13A1 ATP2A2 ATP2B1 ATP5IF1 ATP6V1A ATP8B2 ATPAF2 ATXN1 ATXN2L B2M B3GALT6 B3GNT7 B4GALNT2 B4GALT3 B4GALT5 BACH1 BAIAP3 BAMBI BAP1 BBC3 BBOX1 BBS5 BBS9 BCAS3 BCKDHB BCL2 BCL2L11 BCL2L14 BCL7C BCO1 BCO2 BDH1 BDKRB2 BEST3 BET1 BICD1 BIK BIN1 BLTP3B BMP2 BMP4 BNC2 BOD1L2 BORA BPHL BPIFB2 BPTF BRME1 BRPF1 BRWD3 BTBD18 BTBD9 BTD BTN2A1 BTN3A1 BTN3A2 BTN3A3 BTNL3 BZW1 C10orf53 C10orf88 C11orf91 C12orf76 C19orf12 C1QB C1QL4 C1S C1orf105 C1orf115 C2CD2L C2orf15 C3orf52 C4BPB C5orf15 C5orf46 C6orf47 C6orf62 C7orf25 C8orf34 C9orf72 CA10 CA14 CA6 CACNG6 CADM1 CALB1 CALN1 CAMKK2 CAND2 CAPN1 CAPRIN2 CARM1 CARS1 CASP8 CBLC CBLN4 CBX2 CBX3 CC2D2B CCDC102B CCDC137 CCDC148 CCDC160 CCDC169 CCDC181 CCDC27 CCDC34 CCDC40 CCDC59 CCDC6 CCDC73 CCDC86 CCDC97 CCK CCM2L CCN3 CCNB2 CCNB3 CCND2 CCNG2 CCNT1 CCR2 CD109 CD163 CD1A CD1C CD3G CD46 CD5 CD58 CD8B CD9 CDC14A CDC14B CDC16 CDC27 CDCA2 CDCA7L CDH10 CDHR2 CDKL3 CDKN1B CDKN2A CDNF CDON CDR2L CDS2 CDV3 CDYL2 CEBPA CEBPG CELA2A CENPE CENPT CENPW CEP104 CEP112 CEP192 CEP72 CEP78 CEP85 CEP89 CES5A CFAP144 CFAP157 CFAP61 CFAP91 CFAP97 CFH CFHR1 CFI CFLAR CGN CGNL1 CHAT CHCHD7 CHD6 CHI3L1 CHI3L2 CHIC1 CHMP2B CHMP5 CHRNA9 CHRNB4 CHRND CHST9 CHSY3 CHURC1 CIAPIN1 CIC CIITA CILP CIMAP2 CIMAP3 CIMIP5 CISD1 CISH CLASRP CLCN6 CLDN1 CLDN22 CLEC2B CLEC3A CLEC5A CLEC7A CLHC1 CLIC1 CLRN1 CLRN3 CLSTN2 CLXN CMBL CMTM1 CNDP1 CNOT8 CNOT9 CNPY1 CNRIP1 CNTD1 CNTNAP5 COBL COG7 COL15A1 COLQ COMMD10 COMMD9 COPE COPS4 CORO2A COTL1 COX10 COX14 COX17 CPAMD8 CPNE3 CPNE9 CPS1 CPSF3 CPTP CPVL CRACR2B CRB2 CREB3L1 CREB5 CREBBP CREBZF CREG1 CRHR2 CRIPTO CRISP1 CRYBG3 CRYGN CSF3R CSHL1 CSMD3 CSN2 CST3 CST5 CSTF1 CTCF CTDSP2 CTHRC1 CTLA4 CTNS CTPS2 CTSE CTSK CTSL CTSO CTU1 CUEDC1 CUL4A CUL9 CUTC CUX1 CXCL12 CXCL14 CXCL3 CXCL6 CXCR5 CXorf66 CYB5R2 CYBA CYFIP2 CYGB CYLC1 CYLC2 CYP11B1 CYP17A1 CYP19A1 CYP2C18 CYP2U1 CYP4A22 CYRIA CYSRT1 CYTH2 CYTL1 DAB2 DACH2 DBH DCAF17 DCAF4L2 DCK DCSTAMP DCTN6 DCUN1D4 DDA1 DDX3X DDX46 DDX5 DDX50 DECR2 DEFA4 DEFB114 DEFB119 DENND5A DEPDC5 DGKB DHRS2 DIAPH1 DIP2C DIRAS2 DIRAS3 DIS3 DIS3L2 DKK2 DLGAP3 DLX5 DMAC2L DMRTC2 DNAAF1 DNAAF11 DNAAF5 DNAAF6 DNAH5 DNAH7 DNAI4 DNAJB9 DNAJC24 DNAJC5G DNAJC6 DNM1L DNMT1 DNMT3B DNPEP DNPH1 DOCK8 DOLPP1 DOT1L DPF3 DPH6 DPM2 DPPA2 DPPA4 DPY19L2 DPYD DPYS DRC10 DRC11 DRC8 DSC1 DSN1 DUOXA2 DUSP22 DUSP4 DUSP6 DUSP9 DVL2 DYNC2LI1 DYNLL2 DYNLRB2 DYRK4 DYTN E2F3 E2F7 EBF1 ECD ECEL1 ECHS1 EDARADD EDN3 EDNRB EEF1A1 EEF1E1 EFCC1 EHMT2 EIF2AK2 EIF2B5 EIF6 ELAVL4 ELF2 ELF3 ELMOD2 ELOVL1 ELP5 ELP6 EMILIN3 ENDOD1 ENOSF1 EOMES EP300 EPB41L4B EPC2 EPHA3 EPHB1 EPM2AIP1 EPN3 EPS15L1 EPS8L1 ERBB2 ERCC5 ERGIC3 ERI2 ESM1 ESPL1 ESRRB ETHE1 ETV6 EWSR1 F11R FAAH FABP1 FABP12 FABP5 FAM110A FAM135A FAM149A FAM162B FAM221B FAM228A FAM229B FAM234A FAM24A FAM47A FAM53B FAM8A1 FAN1 FANCD2 FANCE FANCI FAR1 FASLG FAXDC2 FBLIM1 FBLN1 FBXL13 FBXL4 FBXL6 FBXO11 FBXO25 FBXO33 FBXO4 FBXO45 FBXO46 FBXW4 FBXW7 FCF1 FCGR3B FCHO1 FCMR FCN1 FDCSP FEM1B FERMT3 FES FEZF2 FGA FGF1 FGF12 FGF14 FGFR3 FGG FHIP1A FHIP2B FHL2 FIBIN FIBP FILIP1 FKBP7 FLNA FLT1 FMR1 FNBP4 FOSL1 FOXA1 FOXD4 FOXF1 FOXJ2 FOXJ3 FOXL2 FOXN3 FOXN4 FOXP1 FOXP2 FOXP3 FRAS1 FRAT2 FRMD8 FRRS1 FUCA2 FXYD6 FXYD7 FYN G6PC1 GAB3 GABARAPL1 GABBR2 GABRA1 GABRA4 GABRB3 GABRG2 GALC GALNT1 GALNT15 GALNT2 GALNT3 GALNT4 GART GATA1 GATA2 GATA6 GATC GBA2 GBA3 GBP4 GBP7 GCC2 GCG GCM1 GCSH GDF5 GDNF GFRA2 GFRAL GIGYF2 GIMAP1 GINS1 GIPC2 GIT1 GLB1L3 GLI1 GLI3 GLP1R GLRA2 GLRX2 GLUD2 GLUL GMPPB GNA11 GNA13 GNAO1 GNB1 GNB1L GNB2 GNG2 GNGT1 GNL2 GNL3 GNPDA1 GOLGA3 GORASP1 GPALPP1 GPM6B GPNMB GPR108 GPR12 GPR149 GPR158 GPR22 GPR25 GPR32 GPR65 GPR83 GPRC5C GPS2 GREM1 GRIA1 GRID2 GRIK2 GRIN2A GRK6 GRM2 GRM6 GRM7 GRPEL2 GSG1L GSTM2 GTF2A1 GTF2A2 GTF2IRD1 GTF3C1 GTPBP2 GTPBP4 GUCY1A1 GUCY2D GUK1 GXYLT1 GXYLT2 GYPA GZMB H1-4 H2BC11 H3C6 H4C2 H4C5 H6PD HABP4 HAO1 HAUS3 HAUS5 HAVCR1 HBB HBS1L HCAR1 HCRTR1 HCRTR2 HEATR3 HEATR5B HELLS HERC5 HERPUD2 HEY1 HEY2 HGF HHIP HHIPL1 HIBADH HIGD1A HINT3 HIP1 HIVEP2 HK3 HLA-DPB1 HLA-G HMCN1 HMGA2 HMGCLL1 HNF4A HNMT HNRNPAB HNRNPF HNRNPH3 HNRNPUL1 HOOK2 HOOK3 HOXA2 HOXB13 HOXC10 HPX HRC HRG HS3ST3B1 HS6ST1 HSP90B1 HSPA1L HSPA4L HSPB8 HSPBP1 HTR1D HTR3A HTT HYKK HYPK IAPP ICAM4 ICOS ICOSLG IDH3B IDO1 IER5L IFI35 IFITM2 IFITM5 IFNA13 IFNA6 IFNA8 IFNAR2 IFNG IFNGR1 IFNGR2 IGF1 IGFL3 IGHMBP2 IGSF22 IGSF6 IL13RA2 IL17A IL18RAP IL1RAP IL1RAPL1 IL1RN IL23R IL26 IL32 IL33R IL36G ILF3 IMMT IMP4 INAFM1 INMT INPP1 INPP4B INSIG2 INSYN1 INSYN2B INTS8 IP6K2 IPCEF1 IPO5 IQCF1 IQGAP3 IRAK3 IRF8 IRX2 ISL1 ISLR2 ISX ITGA7 ITGAX ITGB2 ITGB4 ITIH3 ITLN2 ITM2A ITPKA ITSN2 JAK2 JAK3 JHY JOSD1 JUN JUNB JUP KANK4 KAT2B KATNAL1 KBTBD3 KCNA10 KCNA2 KCNC2 KCNF1 KCNH1 KCNH4 KCNJ11 KCNJ13 KCNK17 KCNK2 KCNMB2 KCNMB3 KCNN2 KCNQ2 KCNQ3 KCNRG KCNS1 KCNS3 KCNU1 KDELR3 KDM2A KDM4D KDM6A KDM8 KDSR KHK KIAA1191 KIAA1586 KIDINS220 KIF15 KIF16B KIF19 KIF22 KIF5A KIF9 KIFC1 KIR3DL2 KIRREL1 KISS1 KISS1R KLC4 KLHDC1 KLHDC3 KLHL10 KLHL14 KLHL4 KLK11 KLK2 KLK5 KLRG2 KMT2B KMT2C KPNA7 KRR1 KRT13 KRT28 KRT34 KRT36 KRT38 KRT71 KRT77 KRTAP1-1 KRTAP1-4 KRTAP11-1 KRTAP12-3 KRTAP13-1 KRTAP13-3 KRTAP15-1 KRTAP20-1 KRTAP22-2 KRTAP24-1 KRTAP4-6 KRTAP5-10 KRTAP6-1 LAIR2 LALBA LAMA3 LAMB3 LAMTOR5 LARP4 LCE1A LCE1C LCE1D LCE2B LCE3E LCE6A LCN12 LCN6 LCOR LCP2 LGALS2 LGALS9 LIAS LIG3 LILRA2 LILRB5 LIMCH1 LIMD1 LIN7B LLGL1 LMBR1 LMLN LMNA LMNTD1 LMO7 LONRF2 LRG1 LRP1B LRP2BP LRRC1 LRRC3B LRRC46 LRRC4C LRRC59 LRRC66 LRRC73 LRRCC1 LRRIQ3 LRRTM1 LRSAM1 LSM5 LSMEM2 LSP1 LTB4R LVRN LY6G5C LY75 LY9 LYPD6 LYRM7 MAB21L3 MAF MAFB MAGEB2 MAGEC2 MAGEC3 MAGEH1 MALSU1 MAP2 MAP2K1 MAP3K11 MAP3K9 MAP4K1 MAP4K3 MAPK1 MAPK10 MARCHF11 MARK1 MAS1L MAST2 MAX MBD3 MBD3L5 MCF2L2 MCM3 MCM5 MCM6 MCM9 MCOLN3 MDC1 MDFI MDH1B MDN1 MED12 MED12L MED16 MED30 MED6 MEF2B MEF2D MEIS2 MEIS3 MEOX2 METAP1D METTL16 METTL2B MFAP1 MGA MGAT5B MIER1 MINDY4 MIP MKNK2 MKS1 MLH1 MLIP MLLT10 MLST8 MMP10 MMP16 MMP19 MNDA MOAP1 MOCS1 MOSPD3 MPIG6B MPV17L MRFAP1 MRGPRX3 MRNIP MROH5 MROH9 MRPL13 MRPL20 MRPL34 MS4A1 MS4A5 MS4A6E MS4A8 MSANTD1 MSANTD2 MSH6 MSI2 MSMO1 MSN MST1 MT1G MT1X MT4 MTA2 MTERF3 MTMR11 MTMR8 MTREX MTRFR MTX2 MUC4 MUS81 MYCBP MYCN MYCT1 MYH14 MYH2 MYH4 MYL4 MYL5 MYL7 MYLK3 MYNN MYO16 MYO1F MYO9B MYPOP N4BP2L2 NABP1 NAGA NAGS NANS NAP1L2 NAT8 NAXD NBN NCAM2 NCAPD3 NCK1 NCKAP1 NCOA1 NCOA6 NDRG2 NDUFA1 NDUFA3 NDUFB10 NDUFS5 NDUFS6 NDUFV3 NEUROD1 NFATC2 NFKBID NFYC NGF NHERF2 NHERF4 NHSL3 NIBAN3 NIPSNAP3B NKAIN2 NKG7 NKX6-2 NLGN1 NLRC4 NLRP12 NLRP7 NLRP8 NME1 NME5 NME7 NOAZFP NOD1 NOL4L NOSIP NOTCH2NLA NOTCH3 NOX4 NOX5 NPAP1 NPAS4 NPB NPFF NPIPA1 NPIPB6 NPL NPSR1 NR1H3 NR1H4 NR2F2 NR3C2 NR5A2 NR6A1 NRN1L NRXN2 NSG2 NSMAF NSUN7 NT5E NTRK3 NUMA1 NUP107 NUP133 NUP88 NUP93 NUPR1 NUPR2 NXF1 NXPE3 NYNRIN OBSCN OCSTAMP ODAD2 ODF2 OGA OGG1 OLFM1 OLFML2A OPALIN OPRM1 OR10A3 OR10G4 OR10G8 OR10H2 OR12D2 OR1L8 OR2A25 OR2AG1 OR2AG2 OR2AT4 OR2C3 OR2L3 OR2L5 OR2M3 OR2T2 OR2Z1 OR3A1 OR4C6 OR4M1 OR4S2 OR51A7 OR51F2 OR52A5 OR52D1 OR52E8 OR52N4 OR56A3 OR5AK2 OR5AS1 OR5AU1 OR5D18 OR5H1 OR5K1 OR5L1 OR5M1 OR6A2 OR6C2 OR6C6 OR6Q1 OR7A5 OR7E24 OR8B8 OR8I2 OR9A2 OR9Q2 ORMDL3 OTUD6A OVOL1 OXCT2 PACRG PACSIN3 PADI1 PAF1 PAFAH2 PAK6 PAMR1 PAN2 PANK3 PAPOLA PAQR7 PAQR9 PARD6A PARD6B PARVG PATZ1 PAX6 PBDC1 PCARE PCBD1 PCCB PCDH1 PCDH10 PCDH11Y PCDH17 PCDH18 PCDH9 PCDHB16 PCDHB5 PCDHB8 PCLO PCMTD2 PCNX4 PCP2 PCP4 PCSK5 PDCD10 PDE2A PDE5A PDE9A PDGFB PDK2 PDLIM2 PDZRN3 PEG10 PET117 PEX26 PEX7 PFKFB4 PGAP3 PGAP4 PGF PGLYRP4 PGPEP1 PGRMC2 PHACTR1 PHACTR3 PHC2 PHF11 PHF20L1 PHGR1 PHLDA1 PHLDB3 PHTF2 PHYHIPL PI15 PIGN PIGQ PIGX PIK3AP1 PIK3C2B PIK3C2G PIK3C3 PIK3CA PIK3CG PIM2 PIP4K2A PIPOX PITHD1 PITRM1 PITX1 PIWIL4 PJVK PKD1L2 PKHD1 PKIB PKM PKMYT1 PKP2 PLA2G3 PLAAT3 PLCB1 PLCB4 PLEKHH3 PLEKHS1 PLOD1 PLPP5 PLPP6 PLPP7 PLPPR5 PLS1 PLXDC2 PLXNA1 PNISR PNKD PNMA5 PODXL POLA1 POLE2 POLK POLQ POLR1D POLR1H POLR2I POLR3H POM121 POU2AF1 POU3F2 PPEF1 PPFIA4 PPFIBP2 PPM1J PPM1M PPP1CB PPP1CC PPP1R12A PPP1R14C PPP1R15A PPP1R2B PPP1R42 PPP2CB PPP2R1A PPP2R1B PPRC1 PPY PRAME PRDM1 PRDM10 PRDM4 PRELID2 PREPL PRF1 PRKAB1 PRKACA PRKACB PRKCB PRKCG PRKCH PRMT1 PRND PRPF3 PRR20A PRRT1 PRSS37 PRXL2C PSD3 PSEN2 PSENEN PSG11 PSMA1 PSMC3 PSMC3IP PSPH PTCHD3 PTCHD4 PTEN PTGDS PTGIR PTGR1 PTH1R PTH2 PTHLH PTMA PTPA PTPN23 PTPN9 PTPRCAP PUM1 PVR QKI QRICH1 RAB15 RAB18 RAB23 RAB36 RAB39A RAB3A RAB3C RABEPK RABL3 RAF1 RAG1 RAMP2 RANBP1 RANBP9 RARS1 RASAL3 RASEF RASSF8 RBBP5 RBBP6 RBFOX1 RBFOX2 RBKS RBM10 RBM11 RBM26 RBM34 RBM41 RBM42 RBM48 RBMX RBMXL2 RBP1 RBP5 RBPMS REC114 REEP4 REG1B REG3A REG3G RELT RER1 RESP18 RFPL3 RGCC RGS18 RGS21 RHOT1 RHPN1 RIC3 RICTOR RILPL2 RIMKLB RIOX2 RIT1 RNASE13 RNASE9 RNASEH2B RNASEK RNASET2 RNF111 RNF144A RNF148 RNF150 RNF152 RNF182 RNF216 RNF25 RNF32 RNF39 ROR1 RPAP1 RPE RPL11 RPL24 RPRD1A RPS21 RPS6KB2 RPUSD1 RRAGA RRM1 RSU1 RTCA RTP2 RTP5 RUBCNL RUFY2 RUSC2 RUSF1 RWDD1 S100A7A S100A9 S100P S1PR1 S1PR2 SAMD7 SAMHD1 SAMSN1 SARDH SART1 SCAF8 SCAMP5 SCARA5 SCGB1D2 SCLY SCN1B SCN9A SCNM1 SCPEP1 SCRG1 SCRIB SCRT2 SDC1 SDHAF3 SDHD SEC14L1 SEC16A SEC23IP SECTM1 SELENOM SELP SEMA3D SEMA3G SEMA4F SENP7 SERPINA4 SERPINA6 SERPINB4 SERPINH1 SERPINI2 SERTAD2 SETD4 SETDB1 SEZ6 SF3B3 SFRP1 SFXN3 SGCD SGMS2 SH3GL2 SH3KBP1 SHISA3 SHOX2 SIM1 SIRAL1 SIRPB1 SIRPD SIX2 SKIL SLC10A2 SLC10A7 SLC13A5 SLC16A1 SLC18A3 SLC1A6 SLC1A7 SLC22A13 SLC22A14 SLC22A25 SLC22A6 SLC25A10 SLC25A15 SLC25A25 SLC25A3 SLC29A4 SLC2A10 SLC2A11 SLC2A4RG SLC35B1 SLC35B2 SLC35G6 SLC36A1 SLC37A1 SLC37A3 SLC38A11 SLC39A12 SLC39A14 SLC39A2 SLC3A1 SLC43A3 SLC44A2 SLC44A5 SLC45A1 SLC46A3 SLC4A3 SLC5A5 SLC6A13 SLC75A1 SLC7A13 SLC7A5 SLC7A6OS SLC7A9 SLCO4A1 SLITRK2 SLITRK3 SLN SMAD2 SMAD3 SMAD4 SMCO1 SMIM11 SMO SMPD4 SMTN SMYD1 SMYD4 SNCAIP SNCG SNED1 SNRNP35 SNRPA SNTG1 SNX12 SNX19 SNX24 SNX32 SOAT1 SON SOX10 SOX2 SOX9 SPACDR SPAG11A SPATA12 SPATA19 SPATA31G1 SPC24 SPCS2 SPG21 SPMIP5 SPRING1 SPRR2G SPRR3 SPRY2 SPSB4 SQOR SRGAP2 SRSF3 SS18L2 SSBP1 SSH3 SSNA1 ST3GAL6 ST8SIA4 ST8SIA6 STAMBPL1 STAP1 STARD13 STARD6 STARD8 STAT3 STAT5A STEAP1 STKLD1 STMN1 STMN3 STT3B STXBP1 STYK1 SUDS3 SUSD1 SUV39H2 SWI5 SYCE2 SYCN SYNE2 SYNGR4 SYNJ2BP SYT16 SYT17 SYT6 SYT9 TADA1 TAF4 TAF7 TAF7L TAFA4 TAP1 TAP2 TAS2R13 TAS2R19 TBC1D10C TBC1D14 TBC1D21 TBC1D22A TBC1D24 TBC1D32 TBC1D7 TBL3 TBX1 TCEAL3 TCF15 TCF21 TCF25 TCHHL1 TCL1A TCP1 TECTB TEFM TENT2 TET2 TEX12 TEX35 TFB1M TFDP1 TGIF2LX THSD1 THSD4 TIPARP TJP1 TJP2 TLE6 TLL1 TLX1 TLX3 TM9SF2 TM9SF4 TMBIM6 TMEM107 TMEM141 TMEM143 TMEM151A TMEM169 TMEM17 TMEM177 TMEM18 TMEM184A TMEM196 TMEM203 TMEM205 TMEM214 TMEM242 TMEM244 TMEM266 TMEM31 TMEM38A TMEM38B TMEM52 TMEM54 TMEM70 TMEM81 TMEM87B TMEM91 TMOD1 TMPRSS11A TMUB1 TNF TNFAIP3 TNFAIP6 TNFAIP8 TNFRSF1A TNFRSF6B TNFRSF8 TNFSF12 TNIP3 TNK1 TOB2 TOM1 TOMM40 TOR1AIP2 TOR3A TP53 TP53AIP1 TP53BP2 TPD52L1 TPGS2 TPH2 TPPP TRAPPC3L TRAPPC6B TRAT1 TRDN TREM1 TREML4 TRIB3 TRIM36 TRIM45 TRIM5 TRIM55 TRIM66 TRIO TRIP11 TRMT10A TRMT10C TRMT11 TRMT44 TRPC5 TRPV1 TSC22D1 TSEN2 TSGA13 TSLIG2 TSLIG3C TSNAXIP1 TSPAN31 TSPYL2 TSSK1B TSSK6 TTC13 TTC24 TTLL5 TTYH1 TUBG2 TUSC3 TWSG1 TXK TXN2 TXNRD1 U2AF1 U2SURP UBA5 UBA6 UBE2Q1 UBE2QL1 UBE2T UBL4B UBP1 UBQLN1 UBQLN3 UBTD2 UCKL1 UFD1 UGP2 UGT2B10 UGT2B17 UGT3A1 ULK1 UNC5D UNC93A UPRT UQCC3 USH2A USP10 USP11 USP30 USP32 USP39 USP44 USP51 UTP14A UTP3 UVRAG VAMP4 VAMP8 VAV1 VCAN VCF1 VCF2 VGLL3 VHL VHLL VMO1 VN1R2 VN1R4 VNN2 VPS13B VPS26B VPS26C VPS33A VPS35L VSX1 WASHC4 WDCP WDR13 WDR27 WDR41 WDR49 WDR54 WDR6 WDR62 WDR64 WDR97 WEE2 WFDC10A WFDC9 WFIKKN1 WNT9A WSB1 XKR6 XKR9 XPNPEP3 XRCC5 XYLT2 YAP1 YTHDC2 ZBBX ZBTB21 ZBTB39 ZC2HC1C ZC3HAV1 ZCCHC10 ZCCHC13 ZCCHC2 ZCCHC4 ZDBF2 ZDHHC15 ZDHHC18 ZFC3H1 ZFP36L2 ZFPM1 ZFR ZFYVE21 ZFYVE9 ZG16B ZGPAT ZIC4 ZIC5 ZIM3 ZMPSTE24 ZMYM5 ZMYND15 ZMYND19 ZNF112 ZNF12 ZNF140 ZNF141 ZNF160 ZNF230 ZNF24 ZNF248 ZNF28 ZNF322 ZNF334 ZNF337 ZNF384 ZNF397 ZNF41 ZNF410 ZNF418 ZNF443 ZNF445 ZNF474 ZNF506 ZNF568 ZNF569 ZNF573 ZNF611 ZNF614 ZNF622 ZNF626 ZNF639 ZNF646 ZNF671 ZNF672 ZNF676 ZNF679 ZNF688 ZNF700 ZNF708 ZNF717 ZNF727 ZNF736 ZNF75D ZNF772 ZNF774 ZNF780B ZNF786 ZNF80 ZNF81 ZNF831 ZNF93 ZNG1A ZNHIT6 ZP4 ZSCAN21 ZSCAN5A ZSWIM4 ZSWIM8 ZSWIM9

Column: 41467_2024_52779_MOESM5_ESM.xlsx-Suppl_Data_2-Gene
Genes (104): APC ATM B2M BAP1 BCL2 CARS1 CASP8 CBLC CCDC6 CCND2 CDKN1B CDKN2A CEBPA CHCHD7 CIC CIITA CREB3L1 CREBBP CSF3R CTCF CUX1 DDX3X DDX5 EBF1 EP300 ERBB2 ERCC5 ETV6 EWSR1 FANCD2 FANCE FBXO11 FBXW7 FES FGFR3 FOXA1 FOXL2 FOXP1 GATA1 GATA2 GNA11 GRIN2A HEY1 HIP1 HMGA2 HOOK3 JAK2 JAK3 JUN KDM6A KDSR KLK2 KMT2C LMNA LRP1B MAF MAFB MAP2K1 MAPK1 MAX MED12 MLH1 MLLT10 MSH6 MSI2 MSN MYCN NBN NCOA1 NFATC2 NTRK3 NUMA1 PATZ1 PDGFB PIK3CA POLQ POU2AF1 PPP2R1A PRDM1 PRF1 PRKACA PTEN QKI RAF1 RBM10 SDHD SMAD2 SMAD3 SMAD4 SMO SOX2 SRSF3 STAT3 TCL1A TET2 TLX1 TLX3 TNFAIP3 TP53 TRIP11 U2AF1 VHL WDCP ZNF384
